Paper: PMC8419860 (part 2 of 2)
Gene lists read by software from the paper's tables and supplementary files (Rummagene). Names were converted to human gene symbols, whatever the organism studied; row order is not kept.

Column: pr1c00331_si_001.xlsx-Table_S1C_sgERK1-Unnamed_1
Caption: pr1c00331_si_001.xlsx
Genes (559): AAGAB ABCC4 ABR ACAD8 ACP2 ACSF2 ACSF3 ACY1 ADD1 ADD3 ADGRG6 ADSS2 AHCYL2 AHNAK AKAP12 AKR7A2 ALAS1 ALDH1L1 ALDH3A2 ALDH6A1 ALKBH7 ANK2 ANKRD17 ANKS1A ANO10 AP1AR APBB1 APH1A APOBEC3B ARHGAP21 ARHGEF17 ARHGEF18 ARID1B ARID4A ARMC9 ARV1 ASB6 ASCC3 ASNS ASPM ATL2 ATM ATP6V0A1 ATP6V0D1 ATP8A1 ATPAF1 ATPAF2 ATRN ATXN3 AVL9 BAG3 BAG6 BAZ2A BCAM BCAN BCAT2 BLTP3A BLVRA BRCA1 BRIP1 BRK1 BUB1 BUB1B C1GALT1C1 C1orf50 C2orf69 CAP2 CAPN5 CAPRIN2 CAV1 CCDC117 CCDC136 CCDC25 CCDC90B CCDC91 CCPG1 CCZ1 CD109 CD59 CD82 CDC45 CDH1 CDIPT CDKAL1 CDKN1B CDYL CEACAM1 CENPF CERK CFAP298 CFDP1 CHCHD6 CHPF2 CIBAR1 CISD3 CIT CKAP2L CKS2 CLEC11A CLIP2 CLP1 CMTR1 CNNM4 COA3 COG7 COMMD9 COQ7 COQ9 COX5B CPT1A CROCC CTBP1 CTNNB1 CTTNBP2NL CWF19L2 CXADR CYBRD1 D2HGDH DAP3 DCAF6 DCPS DCT DDX49 DEK DHCR24 DHX33 DLGAP5 DMAC2L DMAP1 DNAJB12 DPH6 DPYSL3 DYNC1I1 ECE1 ECM1 EGLN1 EHHADH EIF4H ELF1 ELMO2 EMC4 EPB41L3 ERCC2 ERP44 ETF1 EXD2 EYA4 FADS3 FAM169A FAM20B FAM234B FAM3A FAM3C FAM76B FBLL1 FBXO2 FKBP5 FLOT1 FN1 FRG1 FTSJ1 FUCA2 FXN FXR2 FYN GAA GAB2 GALNT4 GAPVD1 GATB GBA1 GCLC GCLM GGA1 GGA2 GINS2 GLRX3 GLUL GM2A GMPS GNG4 GNG7 GOLM1 GPATCH2 GPATCH8 GPNMB GPRIN1 GPT2 GPX1 GSAP GSPT2 GSTM4 GSTT1 GSTT2B GTSE1 HACD3 HADH HAUS3 HAUS8 HBS1L HEBP2 HECTD1 HERC1 HGS HIP1 HK1 HMG20B HMGA2 HMGCL HMGN4 HMGN5 HOMER3 HPS5 HSD17B8 HSPA13 HSPB1 IDE IGSF8 IL1RAP IMPDH1 INTS11 IPO5 ITGB3 ITPR3 JAM3 JPT1 KALRN KARS1 KCMF1 KCNAB2 KDM2A KIF1B KIF2A KIF2C KIF3C KYAT3 L1CAM L2HGDH LAMA5 LAMB1 LASP1 LAT LCMT1 LDLR LIG3 LIMD1 LLGL1 LMO7 LPCAT1 LRP1 LRRC8C LSM6 LSS LTBR MACO1 MACROD1 MAD2L2 MAN2A2 MAP2K1 MAP2K3 MAP3K7 MAPK3 MARS2 MAT1A MCC ME1 MED22 METTL2A MFGE8 MICAL1 MICALL2 MKRN2 MOCS3 MON2 MPI MRM1 MRM3 MRPL38 MRPL4 MRPL53 MRRF MSRA MT-ATP8 MTERF4 MTHFS MTMR3 MTR MTX3 MXRA7 MYO1D MYO1E MYO6 MYO9B N4BP1 N4BP2 NBN NCAPG NCDN NDST1 NDUFA13 NDUFA7 NDUFAF3 NDUFC1 NECAP2 NEK7 NF1 NFAT5 NGDN NHERF1 NHLRC2 NHSL1 NIP7 NKAP NME3 NME4 NOA1 NOM1 NR2F2 NRDC NRP2 NSD1 NSRP1 NT5C2 NUDCD2 NUDT15 NUDT9 NUMBL NUP153 NVL OARD1 OCRL OGFOD1 OGT OIP5 ORC5 OSBPL10 OTUD7B OXCT1 P2RX7 P4HA1 P4HA2 PAFAH1B2 PAK1IP1 PAK4 PAPSS2 PASK PAXX PBDC1 PBK PCYOX1L PDCD6 PDLIM2 PDZRN3 PEX1 PGAP6 PHF3 PHIP PHRF1 PIGU PIK3C3 PIK3R1 PIMREG PITPNM1 PLAT PLAUR PLBD2 PLD3 PLEKHO2 PLP1 PLRG1 PLS1 PLXNA1 POFUT2 POLB POLE POMGNT1 POP4 POP5 PPP1R21 PPP2R1B PPP6R1 PRDX1 PRKAR2B PRKD2 PSMB5 PTGES2 PTK7 PTP4A1 PTPN12 PTPN13 PTPRJ PYCR3 QSER1 RAB11FIP5 RAB3A RAB3D RAB4A RBM12B RBM15B RBM22 REEP6 REXO2 RILPL1 RINT1 RIPOR1 RLF RMND5A RNASET2 RNF114 RNGTT ROMO1 RPH3AL RPL24 RPS5 RPS6KC1 RSAD1 RTCA RTN4IP1 RUFY3 RUNX2 S100A1 S100A6 S100B SAMD9 SARM1 SART3 SCAF11 SCARB1 SCRN2 SDC1 SEC11C SEC14L2 SEC24A SEC24B SEMA4C SERPINB1 SETX SGK1 SGO2 SH3PXD2B SHTN1 SIPA1L2 SLC12A2 SLC17A5 SLC1A5 SLC25A25 SLC25A3 SLC27A1 SLC27A3 SLC35B2 SLC39A14 SLC45A2 SMIM12 SMTN SNAP25 SNX1 SNX16 SNX17 SNX9 SORT1 SP140L SPATA20 SPATS2L SPIRE1 SPRYD4 SQLE SRA1 SRCAP SRPRA ST7 STEEP1 STX2 SUCO SURF6 SYF2 SYT7 TACC3 TAF15 TAF6 TAF7 TAPT1 TASOR TAX1BP3 TCAF1 TFB1M TGFBR3 TIAM2 TJAP1 TJP1 TLN2 TMEM131 TMEM263 TMEM39A TMEM59 TMEM87A TNIK TRAM1 TRAPPC5 TRIO TRMT5 TRMT61B TSC2 TSC22D1 TSEN15 TSLIG2 TTC5 TTK TTN TTYH3 TUBB4A UBA3 UBE2C UBE2J1 UBE2S UBE2Z UBQLN2 UCKL1 UFC1 UFL1 UNG URGCP USP24 USP28 USP3 USP33 USP34 USP36 USP47 UTP20 UTP3 UXT VCPIP1 VDAC3 VGF VPS11 VPS13A VPS33A VPS53 WAC WASHC4 WDR4 WDR74 WRN XPR1 XRCC1 ZFAND5 ZFC3H1 ZFYVE16 ZMYND11 ZNF106 ZNF3 ZNF428 ZNF512 ZNF512B ZNF598 ZNF609 ZNF787 ZNF800 ZNHIT6

Column: pr1c00331_si_001.xlsx-Table_S1C_sgERK1-Unnamed_6
Caption: pr1c00331_si_001.xlsx
Genes (595): A2M AASDHPPT ABCB10 ABCB7 ABHD14B ABL2 ABR ACACA ACO1 ACOT13 ACOT8 ACOX1 ACP1 ACSF2 ACSS1 ADAM10 ADAMTS1 AFAP1L1 AIFM2 AK6 AKAP12 AKAP17A AKAP8L AKR1A1 AKR7A2 ALDH1L1 ALDH1L2 ALG1 ALG5 AMPD2 ANAPC5 ANK2 ANO10 ANXA1 AP1AR APRT ARFIP1 ARG2 ARHGAP21 ARID1B ARID5B ARL2 ARRB1 ASCC2 ATE1 ATG16L1 ATM ATP11A ATP11B ATP13A1 ATP2A2 ATP2B4 ATP5MF ATP6AP1 ATP6V0D2 ATP6V1H ATPAF1 ATPAF2 ATXN2 AURKA AURKB BAD BCAN BCAS2 BCKDHB BCL9 BECN1 BNIP3L BORCS6 BRCA1 BRD3 BRWD1 BTN2A1 BUB1B BYSL C17orf75 C1orf35 CAMK2D CAMK4 CAPN5 CASP2 CBR4 CBS CCN2 CCNB1 CCNB2 CCNYL1 CD109 CD2AP CDC23 CDH1 CDK5RAP3 CDKN1A CEACAM1 CEP131 CFAP298 CGAS CHAMP1 CHD1L CHID1 CHMP6 CHST14 CHTOP CLK1 CLPTM1L CNDP2 CNN2 CNNM4 COA1 COA3 COA4 COG7 COL19A1 COPRS COX20 CSGALNACT2 CSRP2 CST3 CSTF1 CTBP2 CTNNB1 CTSC CUL5 CYRIB DAG1 DAPK3 DCAF7 DCAF8 DCPS DCUN1D1 DDI2 DEGS1 DENND11 DENND2B DGLUCY DHX32 DHX35 DIP2C DIPK1A DLAT DMXL1 DNAH1 DNAJB12 DNAJC1 DPF2 DPH5 DPP8 DPP9 DPYSL3 DRG2 DST DTD1 DTX3L ECPAS EHD2 EHMT1 EIF3F EIF4A2 EIF4EBP1 EMC3 EMC7 EML3 ENO2 ENPP1 EP300 EPB41L3 EPHA5 EPHB4 EPM2AIP1 ESCO2 ESD ETV5 EXOC6B F11R FAHD2A FAM169A FAM174A FAM177A1 FAM20B FAM219A FAM3C FANCI FBXO2 FKBP2 FMN1 FMNL3 FN1 FN3K FNDC3B FOSL2 FOXK1 FSTL1 FUCA2 FURIN GAA GALE GALK1 GALNT3 GALNT4 GAMT GATC GCAT GCLC GEM GGCT GM2A GNAI1 GNPDA1 GNPDA2 GNS GOLGA7 GON4L GOT1 GPNMB GPX1 GSTT2B GTF2E1 GUF1 GXYLT1 H1-4 HADH HBS1L HDDC3 HDHD3 HEATR6 HECTD4 HGS HIBADH HMBS HMGA2 HNRNPH2 HOOK2 HPGD HSPG2 IFIT1 IFRD1 IFT74 IGSF3 IKBIP IL16 IL17RA INTS5 IRF2BP2 IRF2BPL ISOC2 ITCH ITGA2 ITGA5 ITGA6 ITGB1 ITGB3 ITPR1 KALRN KANSL2 KCNAB2 KDSR KIAA1143 KIF16B KIF2A KIF2C KIF3C KLHL7 LAMB1 LAMC1 LAMTOR2 LANCL1 LASP1 LAT LCP1 LPCAT1 LRCH3 LRRC8C LSM6 LSS LTA4H LTV1 MACROD1 MAD2L2 MAN1B1 MAOA MAP1S MAP3K7 MAPK3 MCAM MCAT MCC MCM10 MCM3AP ME1 MEF2D METTL9 MICAL1 MICAL2 MMP1 MNAT1 MPG MRFAP1 MRM3 MRPL46 MRPL53 MRPL58 MRRF MSRA MSRB2 MTAP MTCH1 MVD MYCBP2 MYL1 MYO19 MYO1D MYO6 NAB2 NAP1L4 NAPB NBEAL2 NCAM1 NCAPH2 NDRG1 NDST1 NDUFA3 NDUFB5 NDUFS5 NEK9 NEO1 NFAT5 NFXL1 NIBAN2 NIF3L1 NME4 NMRAL1 NSMCE2 NT5C NT5C3B NT5DC1 NUCB1 NUCB2 NUDT5 NUDT8 NUMB NUP153 OAS3 OTUD7B P4HA1 P4HA2 PAFAH1B2 PAIP1 PAK4 PARP4 PBRM1 PDK3 PDLIM7 PDZRN3 PEX5 PGAP6 PHF20L1 PHF3 PHIP PIEZO1 PIK3C2A PIP4K2A PIP5K1A PIR PKLR PLAUR PLCB3 PLCG2 PLEKHA2 PLEKHO2 PLTP PMF1 PML POLB POLR3A POLR3F POU3F2 PPCS PPIP5K2 PPP1R2 PPP6C PPTC7 PRAG1 PRDX1 PREP PREPL PRKAR2B PRKG2 PRMT7 PSAT1 PSMA4 PSMB2 PSMB3 PSME2 PSMG1 PTCD1 PTGES2 PTGR1 PTGR3 PTK7 PTMA PTPN2 PTPRG PTPRS PTRHD1 PUS7 PVR PYCR2 R3HDM1 RAB17 RAB2B RAB43 RABEP1 RAD50 RAP1GAP RBM6 RBPMS RELCH RETREG2 REXO2 RGPD5 RHEB RIN1 RING1 RIOX2 RIPK1 RLBP1 RMND1 RNF2 RNF25 RNH1 RPL35 RPL38 RPS16 RPS26 RPS6KC1 RPUSD4 RSRC2 RSU1 RTF1 RTN4IP1 RUNX2 RWDD1 S100A1 S100A6 S100B SACK1H SACM1L SAFB2 SAP130 SAP18 SCLY SCOC SDC4 SDE2 SEC11C SEC31A SERPINB1 SERPINB6 SETD3 SEZ6L2 SGO2 SGPL1 SH3BGRL SH3BP4 SH3GLB1 SH3PXD2B SHPK SHTN1 SIL1 SIRT1 SKIC3 SLC16A3 SLC16A6 SLC20A1 SLC2A1 SLC2A3 SLC35B2 SLC39A3 SLC39A6 SLC45A2 SLC4A7 SLC5A3 SLC6A15 SLCO4A1 SLFN5 SMG6 SMG7 SMPD1 SMS SMTN SNCA SNF8 SNRPG SNRPN SNTB1 SNX1 SNX17 SORL1 SP140L SPAG5 SPATA20 SPATS2 SPATS2L SPDL1 SPP1 SPTLC1 SPTLC2 SREK1 SSR1 STOM STRIP1 SUCO SUN2 SURF4 SYNM TAF15 TAF2 TAF5L TAF6L TAX1BP1 TBC1D16 TBCB TBCD TCF12 TDP2 TFB1M TFCP2 TFPT TGFBRAP1 TIA1 TIMCC TIMP3 TIPIN TJAP1 TKFC TM9SF2 TMCO1 TMED1 TMED3 TMED4 TMED9 TMEM106B TMEM33 TMEM39A TMEM59 TMLHE TRA2B TRADD TRIM2 TRIM3 TRIM38 TSPAN10 TSR1 TTK TTLL12 TTPAL TTYH2 UBE2J1 UBE2O UBE3A UBE4B UBR7 UBXN6 UCHL3 UEVLD UFL1 UHRF2 UNG UNK USP16 USP22 VAMP7 VARS2 VEZF1 VGF VWA8 WAC WASHC4 WDR48 WDR55 WRAP53 XPR1 XRCC4 ZBTB35 ZFAND2B ZFTRAF1 ZNF217 ZNF280C ZNF512 ZNF512B ZNF654 ZNF800 ZNHIT2 ZSCAN21 ZWILCH

Column: pr1c00331_si_001.xlsx-Table_S1C_sgERK1-Unnamed_11
Caption: pr1c00331_si_001.xlsx
Genes (613): A2M AAAS AAK1 ABCB10 ACAD10 ACAD8 ACADVL ACOX1 ACSS1 ADAMTS1 AEBP1 AFAP1L1 AGRN AK1 AK4 AKAP1 AKAP12 ALCAM ALDH1L1 ALDH3A2 ALDOA ALG5 ANK2 ANLN ANO10 ANO6 ANXA11 ANXA4 ANXA6 AP2M1 AP2S1 APBB1 APOBEC3B ARG2 ARHGAP18 ARHGAP5 ARHGEF12 ARID1B ARID4A ARRB1 ARRB2 ASAH1 ATAD2 ATM ATP2A2 ATP5PO ATP6V0A1 ATP6V0D2 ATPAF2 AURKA BACC1 BACH1 BAD BAG3 BAG4 BCAT2 BCL7B BCS1L BEND3 BET1 BNIP3 BPNT2 BRD4 BRSK2 BTN2A1 C17orf75 C1orf35 CACNA2D1 CAMK4 CAP2 CAT CAV1 CCN2 CD2AP CDC27 CDC40 CDK1 CDK12 CDK5RAP3 CEMIP CENPU CERS2 CFAP298 CHAF1A CHD1L CHEK2 CHMP6 CHTF18 CIP2A CISD2 CKAP2L CLP1 CMSS1 CMTR1 CNNM4 CNOT3 COA4 COLGALT2 COQ3 CORO1C CORO2B CORO7 COX15 COX20 CPT1A CROCC CRYZL1 CS CTBS CUL7 CUTA CXADR CYP27A1 CYP4V2 D2HGDH DAP3 DAPK3 DAXX DCAF8 DCUN1D3 DDX10 DDX28 DDX51 DDX54 DDX56 DFFA DGLUCY DHCR24 DHCR7 DHODH DHX37 DHX8 DIP2C DLGAP4 DNAJB14 DNAJB2 DNAJC7 DNASE1L1 DNPH1 DOCK10 DOCK9 DUS3L ECHDC3 EED EEFSEC EIF4ENIF1 EME1 EMG1 ENPP1 EPB41L3 EPHA3 ERAL1 ERAP1 ERCC5 ERLIN2 ERRFI1 ETFDH ETS1 ETV3 EXOSC1 EXOSC3 EXOSC4 EXOSC6 EYA3 FABP4 FAM185A FAM3C FAM8A1 FANCD2 FARP2 FBXO11 FBXO2 FERRY3 FIBP FN1 FOSL1 FOXRED1 FOXRED2 FURIN G6PD GALNT7 GATB GATC GEM GLUL GNG5 GNPDA2 GNPNAT1 GPC1 GPX1 GSR GTF3C2 GTF3C4 GTPBP10 GUK1 H4C1 HAT1 HAUS8 HBS1L HEATR6 HELLS HEXIM1 HM13 HMG20B HMGB2 HMGCS1 HMGN2 HMOX1 HPF1 HPS6 HS2ST1 HSPG2 HUWE1 ICAM1 IFIT1 IFT74 IGSF8 IKBIP IKBKB IMPACT INTS12 INTS7 IRF3 ITGA6 ITGB3 ITPR3 ITPRIP ITSN1 IVNS1ABP KANSL2 KCTD9 KIDINS220 KIF11 KIF13B KIF20A KIF23 KIF3A KIF4A KLF16 KMT2A KMT2D KPNA2 LACTB LAP3 LAS1L LDAH LEF1 LIG1 LIN9 LMAN1 LMO7 LPP LRRC1 LRRC8C LSG1 LSR LTV1 LYPLA1 LZTFL1 MAD2L1 MALT1 MANBA MAOA MAP1S MAP4K5 MAPK3 MAX MBOAT7 MCAM MCFD2 MCM2 MCM3 MCM4 MCM5 MCMBP MDC1 ME1 ME2 MED12 MED28 MGA MGAT5 MGMT MID1 MIER1 MINDY3 MIPEP MKI67 MLANA MLEC MME MPST MRPL1 MRPL12 MRPL21 MRPL23 MRPL24 MRPL28 MRPL4 MRPL41 MRPL46 MRPL50 MRPL54 MRPS10 MRPS30 MSL1 MT-CO2 MTA1 MTCH2 MTCL2 MTFP1 MTHFS MTMR3 MTNAP1 MUS81 MYO19 MYO1D MYO6 NAGPA NCAPD2 NCAPG2 NDUFA6 NDUFA8 NDUFAF6 NDUFB3 NDUFB8 NDUFB9 NDUFS1 NDUFS4 NDUFS6 NDUFV1 NIN NKAPD1 NLE1 NOA1 NOL10 NRDE2 NRP2 NSD3 NT5E NUP153 NUP35 NUSAP1 OSBPL1A OSGEPL1 P4HA1 P4HA2 PARL PARP9 PAXBP1 PBK PCIF1 PCLAF PDCD2L PDCD6 PDE3B PDK3 PDLIM7 PDXP PDZRN3 PECAM1 PEX11B PEX3 PFDN1 PGM2 PIEZO1 PIH1D1 PIK3C2A PINX1 PITPNC1 PITPNM1 PKD2 PLA2G15 PLBD2 PLCB3 PLCB4 PLD3 PLEKHO2 PLP1 POLA1 POLD1 POLDIP2 POLE2 POLE4 POLR1E POLR1G POLR2G POLR3A POMGNT1 POP5 POU3F2 PPIE PPIG PPOX PPP1R21 PPP2R5A PPP3CA PPP6R2 PRC1 PREP PRKAR1A PRKAR2B PRKCD PRKCZ PRKD1 PRKG2 PRMT3 PRP4K PRR11 PRR12 PRRX1 PSMA3 PSMG3 PTK7 PTPN12 PTPRE PTPRG PUM3 PUS1 PVR QKI QRSL1 QTRT2 RAB17 RAB32 RAB43 RABEP2 RAD50 RAI14 RAMAC RAPH1 RASA1 RBL1 RBM19 RFC1 RFC5 RIC8A RIF1 RIPOR1 RIPOR2 RMC1 RMND1 RMP64 RNASEH2C RNF121 RNF169 RNF213 RNF214 RNF25 RPF1 RPL14 RPL24 RPL30 RPL36AL RPP21 RPP40 RPRD1A RPS12 RPS15A RPS5 RPS6KA3 RPS6KA5 RPS6KC1 RPUSD3 RREB1 RRM2 RRS1 RSL24D1 RTF1 RTN4IP1 RTN4R RUNX2 S100A10 S100A13 S100A2 S100A6 SAR1B SBNO1 SCAF1 SCAF11 SDHB SEC11C SEC14L2 SEC24B SEC24D SEZ6L2 SGK3 SH3BGRL3 SIL1 SIRT1 SKA1 SLC12A2 SLC23A2 SLC25A40 SLC35B2 SLC35E1 SLC35F2 SLC39A1 SLC4A2 SLC7A11 SLCO4A1 SMARCAD1 SMARCD1 SMC2 SMG7 SMPD2 SMU1 SNCB SNRPD1 SNRPD3 SNRPN SNUPN SNX17 SOAT1 SORL1 SOX13 SOX5 SPAG5 SPC24 SPP1 SPRY1 SQLE STAG2 STRIP2 STT3A SUGP2 SYF2 SYTL2 TAPBPL TARBP2 TATDN1 TBC1D17 TBC1D9B TCAF1 TCF12 TELO2 TEX2 TFB1M TFB2M TFCP2 TGFB1I1 THNSL1 TIAM2 TIMP3 TJAP1 TLK2 TLN1 TM9SF3 TMCO1 TMEM209 TMEM214 TMEM263 TNPO2 TOM1L1 TONSL TOP2A TOPBP1 TPMT TPX2 TRIM11 TRPS1 TRPV2 TSEN2 TSLIG3A TSPYL1 TUBA1C TUBG1 TUT1 TXNIP TXNRD1 TYW1 UAP1 UBE2C UBE2J1 UBFD1 UBR5 UBTF UHRF1 UHRF2 UIMC1 UNG UNK UPP1 UQCC2 URB1 USP10 USP13 USP28 USP3 USP46 UTP14A UTP15 VAMP7 VDAC1 VDAC2 VDAC3 VEZF1 WDHD1 WDR46 WDR74 XIRP1 YKT6 ZBTB10 ZC2HC1A ZC3H8 ZC3HC1 ZCCHC8 ZEB2 ZFHX3 ZNF592 ZNHIT2 ZWILCH ZYX

Column: pr1c00331_si_001.xlsx-Table_S1D_sgJUNB-Unnamed_1
Caption: pr1c00331_si_001.xlsx
Genes (497): A2M AAR2 ABCB8 ABHD11 ABHD14B ABL1 ABTB2 ACAT2 ACP2 ACP5 ACY1 ADD3 ADGRG6 AGK AHNAK AHSA1 ALAS1 ALDH3A2 ALDH5A1 ALKBH1 ALKBH7 ALX1 ANKMY2 ANKRD27 ANO10 ANXA2 AP2S1 APBB1 APH1A APOBEC3B ARG2 ARHGAP12 ARID1B ARL6 ARNT ARSA ARSB ARV1 ASCC1 ASL ASRGL1 ATG3 ATM ATN1 ATP2C1 ATP5ME ATP6AP1 ATRN B2M BACC1 BAG3 BAP1 BBX BLM BLVRA BRCA1 BRD3 BUB1B BUD23 C17orf75 C19orf25 C1GALT1C1 C2orf69 CALML3 CAMK4 CASD1 CBL CCDC117 CDC20 CDCA8 CDK4 CDK7 CDKN2AIP CEACAM1 CEP250 CERK CERS2 CGREF1 CHD1 CHD7 CHD8 CIT CKAP2 CKAP4 CKB CLSPN CMAS CNN2 CNN3 CNPY4 COG2 COG5 COG6 COLGALT2 COPS7A COQ8B CORO7 COX20 COX7A2L CPT1A CROT CS CSNK1D CSRP1 CSRP2 CTBP1 CTDP1 CTSZ CWC22 CXADR CYBRD1 DAP3 DCAF7 DCAF8 DDX39A DDX49 DECR2 DHX32 DHX33 DIP2C DNAAF10 DNAAF2 DNAJB6 DNAJC15 DOP1B DPP8 DUSP9 EEF1A2 EHD2 EIF2AK3 EIF4H ELF1 ELL ELMO2 ELP3 EMC4 EMILIN2 ENAH EPB41L1 EPB41L3 EPHA4 EPHB4 EPHX1 ETF1 ETFB EXOSC3 EZR FABP3 FAM107B FAM177A1 FAM234A FAM3C FARP1 FASTKD2 FBXO22 FGD4 FHOD1 FIRRM FKBP9 FLNB FLVCR1 FMN1 FN1 FOSL2 GAPVD1 GATA4 GBA1 GLO1 GLTP GM2A GNG4 GNPAT GOLM1 GOSR1 GPAT4 GPATCH2 GPC6 GPRIN1 GPT2 GPX1 GRPEL1 GRPEL2 GSPT2 GSTT2B GTSE1 GUSB H1-0 HACD1 HACD3 HCCS HDDC3 HDHD3 HLA-A HMGN5 HMGXB4 HMMR HMOX1 HS1BP3 HS2ST1 HSD17B8 IDE IDH3G IDI1 IFIT3 IL16 IL1RAP IMPDH1 INTS10 IP6K1 IRF2 ISG15 ITGA6 ITGB3 ITPK1 ITPR1 IVNS1ABP KARS1 KIDINS220 KIF14 KIF2A KIF2C KIF3C KLHDC4 LACTB LAMA5 LAMB2 LAMC1 LARP4B LASP1 LCMT1 LETM1 LIMK2 LIMS1 LIPA LPCAT1 LRCH4 LRIF1 LRRC41 LSR MACO1 MACROD1 MAD2L2 MADD MAK16 MAN2A1 MAN2A2 MAOA MBOAT2 MBOAT7 MCM3 MCM5 MDK MET METTL9 MGST1 MICAL3 MICB MLYCD MRPL41 MTA1 MTERF1 MTHFS MTPAP MVP MXRA7 MYO1E MYO5A MYO9B MYSM1 NACC1 NAPEPLD NCAPH2 NDST1 NDUFAF3 NDUFAF4 NEK7 NELFA NF1 NFYA NHSL1 NMI NOTCH2 NPL NR2F2 NSA2 NSMAF NT5DC1 NTAN1 NTPCR NUDCD1 NUP210 NVL NXN OGFOD1 OIP5 OSBPL10 OSBPL3 OXNAD1 P4HA2 PAAF1 PAFAH1B3 PAK4 PAPOLA PARL PARP12 PARP4 PASK PAXX PBK PCBP4 PCLAF PCMT1 PDCD10 PDE8A PDK2 PDZRN3 PEX3 PGM3 PHRF1 PI4KB PIH1D1 PIK3CD PIK3R1 PIMREG PINX1 PITPNM1 PKN1 PLAA PLAT PLAUR PLEKHF2 PLEKHO2 PLOD1 PLOD3 PLP1 PLS1 PNP POLR3C POLR3F PPIL4 PPIP5K2 PPP1R2 PPP6R1 PPT1 PRNP PSMB6 PTCD1 PTGES2 PTK7 PTP4A1 PTPN12 PTPN23 PYCR2 PYCR3 PYGL PYM1 RAB29 RAB3D RAB4B RAB6B RAB8B RAI1 RBBP9 RBFA RBM45 RBM4B RBM7 RHPN2 RING1 RINT1 RIOK1 RIOX2 RIPOR1 RMND5A RNASET2 RNF168 RNF169 RNF25 RNF31 RNPEP ROBO2 RPAP3 RPUSD3 RUNX2 RUSC1 S100A10 S100A6 SCD5 SDC1 SDF4 SEC11C SELENOS SEPTIN4 SETD3 SHTN1 SIL1 SIRPA SIRT5 SKA1 SLC12A2 SLC12A7 SLC27A3 SLC29A1 SLC2A1 SLC30A1 SLC39A11 SLC39A14 SLC5A3 SLC9A1 SLIT3 SNAP25 SNCB SNTB1 SNX1 SNX16 SNX4 SOX5 SPAG1 SPART SPDL1 SQLE SRCAP SRGAP1 ST7 STRIP1 STX7 SUDS3 SUGP1 SYNE3 SYT7 TAOK1 TAPT1 TBC1D4 TCAF1 TERF1 TERF2 TES TFPT TGFBR3 THEMIS2 TIAM2 TLK2 TMED3 TMEM126A TMEM237 TMEM263 TMEM39A TMEM59 TOR3A TRADD TRAK1 TRAM1 TRIP6 TRMT2A TRMT5 TRPM3 TRUB1 TRUB2 TSC2 TSC22D1 TSEN15 TSLIG3A TSSC4 TUBB4A TUBB6 TUBGCP5 TXNDC11 TYW1 UBE2G1 UBE2Z UBL4A UBN1 UBQLN2 UCHL5 UCK2 UCKL1 UNC45A UPF2 USP20 USP24 USP33 USP36 UXT VPS33A VPS33B VPS53 WDR6 WDR70 WDR91 WFS1 WIPF2 ZC3H13 ZNF318 ZNF598 ZNF609 ZNF644 ZNF703

Column: pr1c00331_si_001.xlsx-Table_S1D_sgJUNB-Unnamed_6
Caption: pr1c00331_si_001.xlsx
Genes (730): A2M AAMP ABCC1 ABCC4 ABHD11 ABHD12 ABI2 ACAD8 ACAT2 ACP5 ACSS1 ACTR8 ADAR ADPRH AGFG1 AGK AGRN AHDC1 AHNAK AIFM2 AKAP13 ALDH1L1 ALKBH1 ALKBH5 ALX1 AMOTL1 ANGPTL2 ANKLE2 ANKRD13C ANKRD18B ANKRD28 ANKS1A ANXA6 APBB1 APOL2 ARFIP1 ARG2 ARHGEF11 ARHGEF17 ARHGEF40 ARL6 ARNT ARRB1 ARV1 ASCC1 ASCC3 ASPHD1 ATM ATP11B ATP2C1 ATP6AP1 ATP6AP2 ATP6V0D1 ATP6V0D2 ATP8B2 ATPAF1 ATXN7 AUP1 B2M B3GAT3 BACH1 BAD BAG3 BANP BAZ1A BCKDK BET1L BIN1 BRD3 BRK1 BRWD1 BTN2A1 BUB1 C12orf57 C17orf75 C1orf198 C1orf35 C2CD2L C2orf69 C8orf33 CANT1 CARMIL1 CAVIN1 CBL CBR4 CCDC25 CCN2 CCNB1 CCPG1 CD276 CDC16 CDC23 CDCA2 CDCA8 CDK5RAP3 CDKAL1 CDKN1A CDYL CEACAM1 CELF1 CENPF CENPM CENPQ CERK CERS2 CGREF1 CHCHD6 CHD9 CHERP CISD3 CKAP2L CKB CLK1 CLP1 CLPTM1L CLSPN CMAS CMTR1 CNN2 CNNM3 CNNM4 COA3 COL6A1 COQ5 COQ9 CORO7 COX20 COX4I1 COX5B COX7A2L CPNE2 CPPED1 CPT1A CROT CTBP1 CTBP2 CTHRC1 CUTA CXADR CYC1 CYSTM1 CYTH3 DAP3 DCAF13 DCAF8 DCAKD DCPS DCUN1D1 DCUN1D3 DDT DDX49 DDX50 DDX55 DFFA DMAC2L DMXL1 DMXL2 DNAH10 DNAJC11 DNAJC15 DNAJC3 DNM2 DPH6 DPM1 DPM3 DPY30 DST DTNBP1 DTX3L EARS2 EEF1A2 EHBP1 EHD2 EIF2AK3 EIF2B1 EIF3F EIF4A2 EIPR1 ELF1 EMC1 EMILIN2 EMSY ENAH ENDOD1 ENY2 EPC1 EPHA4 EPHB4 ERCC5 ERF ERP44 ETF1 ETFB EVI5 EXOSC8 EXTL2 EYA4 EZR FABP3 FAF2 FAHD2A FAM3C FAM76B FAM8A1 FAS FASTKD2 FASTKD4 FBXO11 FDX1 FLII FLYWCH1 FN1 FN3K FOSL1 FOXK1 FRMD4B FSTL1 FURIN GABARAPL2 GADD45GIP1 GALE GAPDHS GGA2 GIGYF2 GINS3 GK GLA GLIPR2 GLO1 GLRX5 GLUL GM2A GMPR GNAI1 GNG4 GNPAT GNS GPATCH2 GPNMB GPRC5A GRAMD1A GREB1 GSR GUK1 GXYLT1 H1-4 H2AZ2 HACL1 HDDC3 HDHD3 HEATR6 HERC2 HIP1R HIRA HLA-A HLA-C HMGA2 HMOX1 HMOX2 HOOK2 HPGD HPS5 HPS6 HTT IDH3G IER3 IFIT3 IFIT5 IGF1R IGSF8 IL16 IL1RAP IMPDH1 INCENP INTS10 INTS11 INTS4 ISCU ISG15 ISG20 ITGA6 ITGB1BP1 ITGB3 ITPK1 ITPR1 IVNS1ABP JAK1 JAK2 JAM3 JUNB KALRN KANK2 KAT7 KCNAB2 KCTD18 KIAA1143 KIAA2013 KIF2A KIF2C KIF3B KIF3C KLC4 KMT2D KNSTRN LACTB LAMA1 LAMC1 LAMTOR2 LAMTOR3 LANCL2 LASP1 LIMK2 LIN37 LIPA LIPT1 LPCAT3 LPP LRP12 LRRC57 LRRFIP1 LSG1 LSM14B LSM6 LSM8 LTV1 LUM LYAR LYRM7 LZIC MACF1 MACROD1 MAD2L2 MAK16 MALT1 MAN2A1 MAOA MAP4K5 MAPK9 MARCKS MBD4 MBOAT2 MBOAT7 MCAT MCC MCL1 MCM3 MEAF6 MED12 MED23 MED24 MELTF MEMO1 METTL9 MGME1 MICAL1 MICALL2 MICOS13 MID1 MIMS1 MITF MME MNAT1 MON2 MOSPD2 MPC2 MPG MPRIP MRFAP1 MRM1 MRM3 MRPL21 MRPL23 MRPL38 MRPL42 MRPL43 MRPS10 MT-CO2 MTA3 MTCH1 MTHFD1L MTM1 MTX3 MVP MXRA7 MYO10 MYO1D MYO1E MYO5A MYO6 N4BP2 NAP1L4 NAPB NAXE NCAPG NCK2 NDRG1 NDST1 NDUFA12 NDUFA2 NDUFA7 NDUFA8 NDUFB11 NDUFB4 NDUFB5 NDUFB6 NDUFS1 NDUFS4 NELFA NELFB NELFE NFIC NFKB1 NFYA NISCH NOA1 NOL3 NOP10 NPL NR2C2 NR2F2 NR3C1 NRDE2 NRP2 NSA2 NT5C NT5C3B NT5DC1 NT5E NUBPL NUCKS1 NUMBL NUP210 NUP54 OS9 OXA1L OXNAD1 P2RX7 P4HA1 P4HA2 PAFAH1B2 PAK4 PALM2AKAP2 PAM PAM16 PARVA PBRM1 PBX2 PCCA PCID2 PCLAF PCMT1 PDE8A PDHX PDK1 PDPR PDZRN3 PEAK1 PGGT1B PGM3 PHB1 PHF10 PICALM PIP5K1A PITPNM1 PKLR PKMYT1 PLEKHO2 PLIN2 PLOD1 PLS1 PLXND1 PMF1 PMS1 PNP POLE2 POLR2I PPIP5K2 PPP5C PPP6C PPT1 PREP PRKAB1 PRKAB2 PRR14 PRR5 PSMB3 PSMD5 PSME2 PSMG4 PTBP1 PTCD1 PTK7 PTPN2 PTPRS PVR PWWP2A PYCR2 PYGB PYM1 QPCT RAB3A RAB3D RAB4A RAB5B RAB8B RACGAP1 RAD51 RAI14 RALGAPB RANBP9 RASSF8 RBBP9 RBFA RBFOX2 RBM15B RBM17 RBM23 RBM45 RBM6 RBMX RBMXL1 RCOR1 RELCH RFX3 RGS10 RHOT1 RIDA RIN1 RING1 RLBP1 RMND1 RNF121 RNF126 RNF169 RNF2 RNF214 RNF25 ROMO1 RPL14 RPL15 RPL27A RPL34 RPL37A RPL38 RPP21 RPP25 RPP40 RPS12 RPS16 RPS19BP1 RPS25 RPS28 RRAGC RRAS RSRC2 RTN4IP1 RUFY1 RWDD1 RXRA RXRB S100A1 SACM1L SAMHD1 SAP18 SARS2 SCD5 SDHB SEC11C SEC16A SEC62 SEH1L SEMA6A SERINC3 SERPINE2 SEZ6L2 SFSWAP SGK1 SGO2 SGPL1 SHFL SHPK SHTN1 SIL1 SIN3B SIRT5 SLC12A9 SLC16A6 SLC25A4 SLC25A5 SLC27A3 SLC2A1 SLC2A3 SLC30A1 SLC30A9 SLC39A11 SLC39A6 SLC5A6 SLC6A8 SLC7A11 SLFN5 SLIT3 SLMAP SMARCAD1 SMG6 SMPD1 SMPD4 SNCB SNRNP40 SNRPD1 SNRPG SNTB1 SNU13 SNX1 SNX16 SNX17 SNX30 SOAT1 SOD1 SOS1 SOX30 SP110 SP140L SPAG7 SPATS2L SPDL1 SPG11 SPNS1 SPTBN2 SREK1 SRP9 SRSF4 SRSF5 ST7 STING1 STOM STX10 STX7 STXBP5 SUPV3L1 SYNM TAF15 TBC1D17 TBC1D22A TBC1D4 TBC1D5 TCAF1 TCF25 TDP2 TES TET1 TFAP4 TFB2M TFPT TFRC THAP4 TIMP3 TIPIN TJP1 TM9SF2 TMA16 TMED3 TMED7 TMEM201 TMEM214 TMEM263 TMEM33 TMEM39A TMSB4X TMX4 TNC TOM1L1 TOR1A TOR3A TP53BP2 TPD52L2 TPMT TRA2B TRAM1 TRIM21 TRMT10C TRMT6 TSC22D1 TSEN15 TSLIG2 TSLIG3A TSNAX TSPAN14 TSSC4 TTC17 TTF1 TTN TTYH2 TTYH3 TUBB4A TUBG1 TUBGCP2 TXNIP UACA UBE2C UBE2L6 UBQLN1 UBQLN2 UBXN8 UCK2 URB2 UTRN VAMP7 VDAC1 VDAC2 VDAC3 VEZF1 WDR1 WDR4 WDR91 WFS1 XIRP1 YAP1 YBEY YJU2 YME1L1 ZC3H7A ZFPL1 ZGPAT ZMYND11 ZNF318 ZNF598 ZNF703 ZNHIT2 ZSCAN21 ZWILCH

Column: pr1c00331_si_001.xlsx-Table_S1D_sgJUNB-Unnamed_11
Caption: pr1c00331_si_001.xlsx
Genes (1029): A2M AARSD1 AASS ABCB10 ABCB7 ABCC1 ABHD11 ABHD6 ABL2 ACADSB ACAT2 ACOX1 ACP1 ACP2 ACSL1 ACSS1 ACSS2 ACTC1 ACTL8 ACTR5 ADA ADAM10 ADAMTS1 ADAR ADCY9 ADD3 AFDN AGRN AHNAK AKAP13 ALAS1 ALDH3A2 ALG10B ALG6 ALG8 ALKBH7 ANAPC16 ANGPTL2 ANK2 ANKLE2 ANKRD17 ANKRD27 ANLN ANXA1 ANXA11 ANXA6 AP2S1 APBB1 APEX1 APOB APOBEC3B APOE APOL2 ARG2 ARHGAP18 ARHGAP31 ARHGEF12 ARIH1 ARL2 ARL3 ARRB1 ARSB ASAH1 ASB6 ASCC3 ASF1A ASNS ASPHD1 ASRGL1 ATAD2 ATAD3B ATM ATP11B ATP1B1 ATP2A2 ATP2B1 ATP2C1 ATP6AP2 ATP6V0A1 ATP6V0A2 ATP6V0D1 ATP6V0D2 ATP6V1H ATP8B2 ATPAF2 ATXN10 AURKA BACC1 BACE2 BACH1 BAD BAIAP2 BANP BAZ1A BAZ2A BCAN BID BIRC5 BNIP3 BNIP3L BOD1L1 BRAP BRAT1 BRCA1 BRD3 BRD9 BRWD1 BSDC1 BTF3L4 BTN2A1 BUB1 BUD23 C17orf75 C1orf21 C1orf52 C9orf78 CACNA2D1 CACUL1 CALCOCO2 CAPN2 CARMIL1 CARS1 CASD1 CASP8 CAVIN1 CBLL1 CBR4 CC2D1A CCDC137 CCN2 CCNB1 CCND1 CD276 CD320 CD44 CD47 CD68 CDC20 CDC34 CDC42BPB CDCA2 CDIPT CDK5RAP1 CDK5RAP3 CDKN1A CDYL CEACAM1 CEBPB CELF1 CEMIP CENPH CENPV CEP131 CERS2 CFAP210 CGREF1 CHAF1A CHCHD3 CHD3 CHD7 CHERP CHMP6 CIBAR1 CIP2A CIT CKAP2 CKAP4 CKMT1A CKS2 CLIC1 CLIC4 CLIP2 CLSTN1 CMSS1 CMTR1 CNEP1R1 CNIH1 CNNM4 CNOT11 CNPY4 COA3 COA7 COL19A1 COQ7 COX20 COX4I1 COX5B COX6B1 COX6C CPM CPPED1 CPVL CRIP2 CROCC CRYZL1 CSNK1D CSNK2B CSPP1 CTBP2 CTDSPL2 CTHRC1 CTSD CTSK CXADR CYBRD1 CYC1 CYGB CYP20A1 CYSTM1 DAGLB DCAF13 DCAF8 DCBLD2 DCPS DCUN1D3 DDI2 DDX31 DDX50 DEGS1 DENND10 DFFA DHCR24 DHCR7 DIP2C DIPK1A DLAT DLGAP5 DMAC2L DNAJB14 DNAJC11 DNAJC5 DNASE2 DNM2 DNMT1 DOCK6 DOP1B DPH6 DPM1 DPM3 DPP3 DPY30 DSTN ECD ECT2 EDEM2 EEF1E1 EHBP1 EHBP1L1 EHD2 EHHADH EHMT1 EIF2AK3 EIF4A2 EIF4EBP1 EIF4ENIF1 ELAVL1 ELMOD2 ELP6 EMC1 EMC10 EMC3 EMC7 EMILIN2 EMSY ENAH ENOPH1 EPHB4 EPN2 ERBB3 ERH ERLIN1 ERLIN2 ERRFI1 ESCO2 ETV3 EXOC5 EXOC6B EXOC7 EXOC8 EYA4 EZH2 EZR FABP4 FAHD2A FAM114A1 FAM177A1 FAM185A FAM219A FAM3C FARP1 FAS FASTKD1 FASTKD2 FASTKD4 FBXW11 FDX1 FERRY3 FIGNL1 FIRRM FITM2 FKBP14 FKBP9 FLAD1 FLOT2 FMN1 FN1 FOSL1 FRMD4B FRMD8 FTO FUCA2 FURIN GABARAPL2 GADD45GIP1 GALK2 GALNT4 GALNT7 GAPDHS GAS2L1 GBE1 GCC1 GCLC GEM GIGYF1 GLMN GLO1 GLRX5 GM2A GMPR GNB1L GNG4 GNL1 GOLGA3 GON4L GPAT4 GPATCH4 GPNMB GPX4 GREB1 GRPEL1 GRPEL2 GRSF1 GTF2E2 GTSE1 GUK1 GXYLT1 GYG1 H1-0 H1-10 H2AZ2 H4C1 HACL1 HARS2 HAUS3 HDAC4 HDDC3 HDGFL3 HEATR6 HECTD4 HELLS HERC2 HIRA HMGA1 HMGA2 HMGB2 HMGCS1 HMGN4 HMMR HMOX1 HNMT HNRNPUL2 HOOK3 HPCAL1 HPDL HPS6 HS2ST1 HSDL1 HTATSF1 HTT IDH3G IER3 IFIT2 IFIT3 IFT74 IGSF8 IL1RAP IMPACT INCENP INPPL1 INTS10 INTS4 INTS8 IQGAP1 ISCU ISG15 ITGB3 ITPA ITPK1 ITPR3 IVNS1ABP JMJD6 JPT1 JUNB KCTD18 KCTD21 KCTD9 KGD4 KHDRBS3 KIAA1671 KIAA2013 KIDINS220 KIF1A KIF20A KIF21A KIF22 KIF23 KIF2A KIF2C KIF3A KIF4A KIFBP KLC4 LAMA1 LAMB2 LAMC1 LANCL2 LARP4 LARP7 LASP1 LENG1 LIG1 LIN54 LIPA LNPEP LONP2 LPCAT1 LPCAT3 LPP LRCH3 LRP1 LRP12 LRRC8A LRRFIP1 LSM1 LSM12 LSM8 LSR LYRM7 LYST MACF1 MACROD1 MAD1L1 MAD2L2 MAN2A1 MAN2A2 MANF MAOA MAP2K1 MAP2K4 MAP4K4 MAP4K5 MARCKS MASTL MAT1A MAVS MBOAT7 MCM10 MCMBP MCTP2 ME1 MEAF6 MED29 MELTF MEMO1 MEN1 MET METTL13 METTL9 MGAT5 MICAL2 MICALL2 MID1 MIMS1 MIS18A MITF MKI67 MKLN1 MLANA MLEC MLLT1 MMP1 MON2 MORF4L2 MPC2 MPI MPP1 MPRIP MRPL17 MRPL21 MRPL40 MRPL41 MRPL46 MRPS22 MRPS23 MRPS30 MRRF MSH2 MSTO1 MT-CO2 MT-ND5 MTCH2 MTF2 MTFP1 MTIF2 MTM1 MTMR3 MTX2 MVP MXRA7 MYG1 MYO5A MYO6 MYSM1 NAA16 NAA20 NAA30 NAB2 NADK NADSYN1 NAMPT NAXE NCAPD3 NCAPG2 NCOA7 NDE1 NDRG1 NDST1 NDUFA12 NDUFA13 NDUFA2 NDUFA3 NDUFA6 NDUFA7 NDUFA8 NDUFA9 NDUFAF6 NDUFB11 NDUFB2 NDUFB3 NDUFB5 NDUFB7 NDUFB9 NDUFS1 NDUFS4 NDUFS6 NDUFV1 NDUFV2 NDUFV3 NEDD4 NEK9 NELFA NELFCD NEO1 NFAT5 NFKB1 NHSL1 NIBAN2 NIT1 NKAPD1 NME1 NME3 NNT NOC3L NOL11 NOL3 NOP16 NR4A1 NRP2 NSA2 NSMCE1 NT5DC1 NT5E NTPCR NUBPL NUCKS1 NUDT16L1 NUDT3 NUF2 NUP210 NUP37 NUP54 NUSAP1 NXN OASL OAT OIP5 ORC4 OS9 OSBPL11 OSBPL2 OVCA2 P2RX4 PACSIN3 PAFAH1B2 PALM2AKAP2 PARL PARP4 PARVA PBDC1 PBK PCBP4 PCDHB16 PCIF1 PCMT1 PCYOX1L PDCD2L PDE3B PDE6D PDE8A PDK1 PDK3 PDPR PDZRN3 PEAK1 PEBP1 PEX26 PFDN1 PFKFB2 PFN2 PGM3 PGRMC1 PHACTR4 PHB1 PHB2 PHF10 PHF5A PIEZO1 PIK3CD PIN1 PITPNA PKD2 PKLR PKM PKN1 PKP4 PLA2G15 PLAUR PLEC PLEKHA5 PLEKHF2 PLEKHO2 PLOD3 PLS1 PLXND1 PNPLA8 POLD2 POLG POLR3B POLR3E POLR3F POP5 POR POU3F2 PPCS PPHLN1 PPIP5K2 PPP1R18 PPP6R2 PPT1 PPTC7 PPWD1 PRCC PREX1 PRKAB1 PRKAB2 PRKACA PRKACB PRKAG1 PRKAR2B PRKD1 PRKD3 PRKG2 PRPF38A PRR14 PRRX1 PSMB3 PSMB6 PSMD8 PTGES2 PTGFRN PTK7 PTPN2 PTPN23 PTPRA PTPRG PTPRS PTRHD1 PURA PVR PWWP2A PYCARD PYCR2 PYGB PYM1 QKI QNG1 QTRT1 RAB17 RAB27A RAB29 RAB2B RAB34 RAB38 RAB3A RAB3D RAB6B RAB9A RABEP2 RACGAP1 RAD18 RALGAPB RANBP10 RANBP9 RARS2 RASA1 RASA4 RBM15B RBM17 RBM45 RBM6 RBMX RCOR1 REEP4 REXO4 RFC3 RFX5 RGPD5 RGS19 RHEB RHOQ RHOT1 RIF1 RIOX2 RIPK1 RIPK2 RIPOR1 RIPOR2 RLBP1 RNASET2 RNF114 RNF121 RNF126 RNF169 RNF25 ROBO1 ROBO2 ROMO1 RPH3AL RPL14 RPL24 RPL27A RPL36AL RPP21 RPRD1A RPS12 RPS16 RPS6KA3 RPS6KC1 RPTOR RSRC2 RTF1 RUNX2 RWDD1 RWDD4 S100A13 S100A6 SACM1L SAMD4A SAMD4B SAMHD1 SAP18 SAP30BP SAR1B SARM1 SBF1 SCARB1 SCCPDH SCOC SCPEP1 SCRN1 SDC1 SDHB SDHC SEC11C SEC16A SEC24B SEC31A SECISBP2L SEH1L SELENOS SEMA6A SERINC3 SERPINE2 SF3B6 SGTB SHPK SHQ1 SHROOM3 SHTN1 SIL1 SIN3B SIPA1L3 SIRT5 SKIC3 SLAIN2 SLC12A2 SLC12A7 SLC12A9 SLC16A6 SLC19A2 SLC20A1 SLC23A2 SLC25A12 SLC25A20 SLC25A4 SLC25A5 SLC30A9 SLC35B2 SLC39A1 SLC39A11 SLC39A3 SLC39A6 SLC39A7 SLC41A3 SLC5A3 SLC5A6 SLC7A11 SLC9A1 SMARCC2 SMC5 SMPD4 SMTN SNRNP40 SNRPA SNRPD1 SNRPD3 SNRPE SNRPG SNRPN SNTB1 SNU13 SNUPN SNX1 SNX17 SNX4 SNX9 SOAT1 SOD1 SOWAHC SOX10 SOX13 SP110 SP140L SPAG1 SPAG7 SPARC SPART SPAST SPATS2 SPECC1 SPRYD7 SPTLC2 SPTY2D1 SRC SRCAP SRI SSU72 STAG2 STARD10 STEEP1 STIM1 STK26 STOM STT3A STUB1 STX10 STX18 SUMF2 SURF4 SUZ12 SYF2 SYNRG SYTL2 TAF15 TALDO1 TANK TBC1D17 TBC1D22A TBC1D5 TBCC TBK1 TCEAL4 TCF12 TCF25 TERF2 TES TFAM TFB2M TFCP2 TFRC TGFB1I1 THEMIS2 TIMCC TIMM10 TIMM10B TIMM21 TIMM22 TIMP3 TIPIN TLE3 TM9SF3 TMEM126B TMEM131 TMEM201 TMEM237 TMEM263 TMEM63A TMEM87B TMSB4X TMX4 TNC TNS3 TOM1L2 TOP3A TOP3B TOR1A TOR1AIP2 TOR3A TPD52L2 TPPP TPRKB TPX2 TRA2B TRIM11 TRIM21 TRIM33 TRIM38 TRIO TRIP6 TRPV2 TRUB1 TSC22D1 TSEN15 TSG101 TSPAN14 TSPYL1 TUBB4A TUBG1 TXLNG TXNL4A TYMS U2SURP UBA2 UBE2C UBE2J2 UBE2L6 UBE2S UBE2T UBE2V1 UBN1 UBQLN2 UBQLN4 UBTF UCK2 UFL1 UHRF1 UHRF2 UNK UQCC1 UQCC2 USP22 USP33 USP46 USP5 UTP15 UTP18 UTP23 UTRN VAMP7 VARS1 VAT1 VDAC1 VDAC2 VDAC3 VEZF1 VGF VIPAS39 VPS26C VPS37A VWA8 WAC WDR36 WDR41 WDR43 WDR47 WDR6 WDR70 WFS1 WIPF2 WLS XPOT XRN1 YAP1 YEATS4 ZBTB1 ZBTB11 ZC3HAV1 ZFAND2B ZFHX3 ZFTRAF1 ZMPSTE24 ZMYM2 ZNF114 ZNF280C ZNF326 ZNF428 ZNF703 ZNHIT2 ZYX

Column: pr1c00331_si_002.xlsx-Table_S2B_INKA_kinase_activity-Unnamed_1
Caption: pr1c00331_si_002.xlsx
Genes (131): ABL1 AKT1 AKT2 ARAF ATM ATR BCKDK BRAF BRSK1 BUB1 CAMK1 CAMK2A CAMK2D CAMK2G CAMK4 CDC42BPA CDC42BPB CDC42BPG CDK1 CDK16 CDK2 CDK3 CDK7 CDK9 CHEK1 CHEK2 CLK1 CLK2 CLK3 CLK4 CSNK1A1 CSNK1D CSNK1E DAPK1 DYRK1A DYRK1B DYRK2 EEF2K EPHA3 EPHA4 EPHA5 ERBB2 FYN GRK2 GRK3 GRK5 GRK6 GSK3A GSK3B GTF2F1 HIPK1 HIPK2 IKBKB IRAK1 KIT LATS1 LCK LIMK1 LIMK2 LMTK2 LYN MAP2K2 MAP2K4 MAP2K6 MAP2K7 MAP3K1 MAP3K5 MAP3K6 MAP3K7 MAP4K4 MAP4K5 MAPK1 MAPK14 MAPK3 MAPK6 MAPK7 MARK2 MELK MET MINK1 MTOR NEK1 NEK4 NME1 PAK1 PAK2 PAK4 PBK PDPK1 PKMYT1 PRKAA1 PRKACA PRKACB PRKACG PRKCD PRKCE PRKCH PRKD1 PRKD2 PRKD3 PRKDC PRKG2 RAF1 ROCK1 ROCK2 RPS6KA1 RPS6KA3 RPS6KB1 SGK1 SGK3 SMG1 SRC SRPK1 STK10 STK11 STK24 STK25 STK26 STK3 STK39 TAF1 TLK1 TLK2 TNIK TRPM7 TTK ULK1 ULK3 WEE1 WNK1 YES1
